Source: Rummagene, which extracts columns of genes from supplementary tables. Genes are given as human symbols even where the study used another organism, and not in the table's order.

Genes (5): F5, ATP5PF, F2, F7, F3
Column: ijerph-16-03637.nxml--Step
Caption: and residual fractions. The details of each step of the protocol are given in **Table 1**  Sequential extraction methods for Cd in different depth soils from the study areaF1F2F3F4F5F6F7

Paper: PMC6801859
